Paper: PMC7044277
Source: Rummagene, which extracts columns of genes from supplementary tables. Genes are given as human symbols even where the study used another organism, and not in the table's order.

Column: 41467_2020_14884_MOESM4_ESM.xlsx-Fig_4-Fig_4b; 41467_2020_14884_MOESM4_ESM.xlsx-Fig_4-Unnamed_7; 41467_2020_14884_MOESM4_ESM.xlsx-Fig_5-Fig_5b
Genes (287): MAS1L, CMKLR2, ADRA1A, LTB4R, PTGDR, GRM4, GPR151, P2RY13, TACR3, MC4R, MRGPRX1, TAAR8, GCGR, MRGPRX4, NTSR1, DRD4, GPR68, PTGDR2, RXFP2, GPR141, CCR7, ADGRL4, EDNRB, ADGRA1, CHRM5, HRH4, F2RL2, PRLH, GRM3, F2R, PTGER2, GPR152, GABBR1, GPR132, GHRHR, S1PR3, GPR85, GPR119, TAAR2, ADORA2B, CHRM2, FFAR4, VIPR2, CALCRL, GPRC5B, GPR4, SSTR5, HTR4, FPR1, ADORA3, CHRM4, ADGRD1, P2RY1, GPR162, ADGRG5, C5AR1, RXFP1, MAS1, GLP1R, GPR52, CCR10, OPRL1, UTS2R, CHRM3, LHCGR, DRD5, GPR142, SCTR, GPR12, ADGRA2, LPAR1, GPR171, AVPR2, MTNR1A, GPR20, GPR88, NPY1R, ADGRF3, GPR17, QRFP, TAAR9, GPR156, MRGPRX3, HTR1A, GPR153, TACR2, P2RY6, ADGRF5, CCR2, ADRB2, ADRB1, ADRB3, GRM1, APLNR, GPR19, P2RY11, GPR82, FSHR, LPAR5, GPR45, CXCR5, GPR160, GHSR, OPN5, CXCR2, OPRD1, HRH3, ADGRD2, LGALS3, LPAR6, CXCR3, VIPR1, GPR75, BRS3, CCR3, OXGR1, GPER1, ADRA1B, GPR176, ADORA2A, ADGRA3, NPFFR1, S1PR2, GPR31, LGALS1, CCR4, GPR26, GRPR, SSTR2, HTR6, GPRC5C, HTR7, CXCR6, ADRA2A, NMBR, MRGPRG, PTGER4, MC1R, GPR50, S1PR1, GRM7, CASR, GPR87, GPR84, GPR173, ADGRG1, OPRK1, PROK2, DRD1, CRHR2, NMUR2, NPY4R, HTR2A, CMKLR1, CX3CR1, GPR161, GPR83, GPR37, CCKAR, MLNR, PTGER3, LPAR2, GPR183, CXCR4, GPR63, ADGRG2, GPR78, GPR27, S1PR4, CHRM1, ADRA2C, GNRHR, CCR6, GRM2, PTH2R, PTGER1, GPR135, GPR146, C3AR1, TACR1, NPY2R, NTSR2, P2RY14, GPR34, P2RY2, GPRC6A, FPR2, S1PR5, GPR39, TAAR6, P2RY12, OXTR, F2RL3, HTR1F, GPR157, CXCR1, AVPR1B, GPR15, GPRC5A, PTGFR, DRD2, GLP2R, GPR158, CNR1, MRGPRF, OXER1, ADRA2B, NMUR1, DRD3, HTR1E, ADGRF1, CNR2, ACKR5, RXFP4, GRM8, MC2R, GPR6, CCRL2, HTR1B, CCKBR, OPRM1, SSTR1, GPR148, HRH1, MRGPRX2, AVPR1A, P2RY4, SUCNR1, NPS, NPFFR2, GPR149, GRM5, GPR22, GPR62, NPY5R, CYSLTR2, CRHR1, GPR25, MTNR1B, P2RY10, GPR3, TAAR5, LPAR4, TBXA2R, PTH1R, GPR35, GPR143, HTR1D, FPR3, AGTR1, PTGIR, TSHR, GPR18, ADGRG6, GPR174, ADGRF4, SSTR4, ADGRG3, GPR21, CYSLTR1, GIPR, GPR101, OPN3, AGTR2, MRGPRD, ADORA1, EDNRA, GPR37L1, CCR8, C5AR2, GPRC5D, GPR32, RXFP3, MRGPRE, TAAR1, ADRA1D, GPR61, GPR55, GPR150, HTR2B, PTAFR, HRH2, GRM6, P2RY8, GPR65, MC5R, CCR5
